Source: Rummagene, which extracts columns of genes from supplementary tables. Genes are given as human symbols even where the study used another organism, and not in the table's order.

Genes (11): PHF2, SPATA31E1, ATOH7, FRY, DGKH, FUZ, CENPP, KIR3DL3, TIE1, NRBF2, AHNAK2
Column: 41431_2021_Article_988.nxml--Gene
Caption: genome sequencing and identified a novel homozygous variant in FUZ (c.851 G > C, p.(Arg**2**)  Homozygous variants found through WGS not present in the wellderly cohortTIE1SPATA31E1CENPPPHF2NRBF2ATOH7FRYDGKHAHNAK2FUZKIR3DL3

Genes (12): PHF2, DGKH, CENPP, FRY, MNMIP1, ATOH7, KIR3DL3, TIE1, SPATA31E1, AHNAK2, NRBF2, FUZ
Column: 41431_2021_988_MOESM1_ESM.xlsx-Variant-Unnamed_7; 41431_2021_988_MOESM1_ESM.xlsx-Gene-Variant_Annotation
Caption: We performed whole genome sequencing and identified a novel homozygous variant in FUZ (c.85**1**)  Supplemental Table 1

Paper: PMC8904458
